Source: Rummagene, which extracts columns of genes from supplementary tables. Genes are given as human symbols even where the study used another organism, and not in the table's order.

Genes (506): ABCC12 ABCD2 ABCD4 ACAP1 ACTBL2 ADAM11 ADAMTS15 ADAMTS18 ADAMTS3 ADAMTS4 ADAMTS5 ADAMTSL4 ADCY8 ADD1 ADH7 AGBL1 ALDH3B1 ANKRD45 ANKS6 ANO4 AP3D1 ARFGEF3 ARHGAP29 ARHGAP44 ARHGEF1 ARHGEF11 ARID1A ARL11 ARRB2 ASIC5 ASPNAT ASTN1 ATP10B ATP7A ATXN10 AVIL BCL11B BLTP1 BOD1L2 BRPF1 BRWD1 C1QTNF1 C1QTNF2 C22orf42 C3 C6orf89 CACNA1I CACUL1 CADM2 CALHM1 CBL CCBE1 CCND3 CD163L1 CDH23 CDH4 CDK5R1 CDK5RAP1 CDK9 CDKL2 CDO1 CEBPD CEMIP2 CFAP45 CFH CHD3 CHGA CHRM1 CHST10 CIB4 CIMAP1D CMTM3 CNGB1 CNOT2 COL11A2 COL20A1 COL21A1 COL22A1 COQ10B CRABP1 CREBBP CRPPA CRX CS CSDC2 CSK CSMD1 CTDSP2 CTNND1 CUL5 CXCL5 CXCR4 DAB2IP DCAF12L1 DCDC1 DDI1 DDO DDX42 DENND4B DGKB DGKI DHX15 DIO2 DMBT1 DMD DMPK DNAH5 DNAJC28 DNAJC6 DNAJC9 DNM2 DNMT3A DPF2 DPH3 DPH6 DRAP1 DRC9 DROSHA DSC1 DSC2 DUSP15 ECT2L EED EEF2KMT EFCAB7 EFNB2 EIF3B ELAVL4 EMID1 EN1 ENPP2 EP400 EPB41L4A EPHA6 EPHB3 EPN1 EPOR EPS8 ERAP2 ERBB3 ERBB4 ERCC6 ETV6 EXOC3L2 EZH2 FAM114A2 FAM124B FAM13A FAM9C FASLG FBXO34 FGD6 FGFBP2 FIG4 FIP1L1 FKTN FLNC FLT1 FLT3 FNDC3A FRAS1 FUT9 FZR1 GASK1B GATA3 GBX2 GIMAP1-GIMAP5 GLB1 GNAI2 GNAS GNB1 GPC6 GPD2 GPR26 GPS2 GRIP2 GRK2 GRM1 GSPT1 H1-2 H2AC8 H3-3A H3C12 HAT1 HCN4 HEG1 HELLS HEMK2 HERC2 HFM1 HIPK1 HJV HMX1 HOXA1 HOXA11 HOXC5 HS3ST6 HSPBAP1 HTR2C HTR3D HUNK HYPK IAH1 IFT54 IGF1R IKZF2 IKZF5 IL17RA IL17RE IL7R ING1 ING5 IQSEC2 IRX4 JAK1 JAK3 KCNK3 KCNT2 KCTD1 KEAP1 KIF16B KIF18A KLHDC10 KLHL34 KLK9 KMT2C KMT2E KRT9 L3MBTL1 LAMA5 LCMT1 LDB2 LGI4 LHX6 LINGO2 LMO3 LOXHD1 LOXL2 LRP1B LRP2 LRP6 LRRC7 LRRC74A LRRIQ1 LRRK1 LRRTM4 LRSAM1 LRTM1 LYRM7 MAP2K2 MAP3K5 MAP3K7CL MAPK4 MARK4 MCAT MED12 MEGF6 MEX3A MIPOL1 MKRN1 MOB3B MON1B MPO MROH7 MRPS27 MRTFB MSH4 MTG2 MTMR11 MUC15 MYCBP2 MYH2 MYH7 MYL1 MYO1D MYOT NAALAD2 NAT14 NCK2 NEO1 NF1 NFE2L3 NFKBIL1 NKAIN3 NMUR1 NOTCH1 NOTCH2 NOTCH3 NOX4 NR1I2 NR5A2 NRAS NRBP2 NRG1 NRP1 NSMF NUDT18 NXF1 OLR1 ONECUT2 OR4X2 OR5C1 OR6C65 ORAI1 P4HA3 PANX3 PAPPA PAPPA2 PAX9 PCDH7 PCDHA2 PCDHAC1 PCDHB16 PCDHGC3 PCLO PCNX1 PCNX2 PCSK2 PDIA3 PDPR PDXK PDZD7 PER2 PER3 PGM2 PGR PHF6 PHLPP1 PID1 PIK3R5 PIP4K2C PLCB3 PLEKHA4 PLEKHA7 PLSCR4 PLXNA1 POLR2F PPP1CB PPP1R10 PPP1R18 PPP1R2B PPP1R9A PPP4C PPP4R4 PRPH2 PRX PSG2 PTPN11 PTPRC PYROXD1 RAD21 RASGRP2 RASSF2 RBP3 RCOR2 RFPL4B RFX7 RGPD4 RIMBP2 RIMS1 RNASE13 ROBO2 RP1L1 RPGRIP1L RPL7 RPUSD1 RRM2 RTTN RUNX1 RUNX3 RYR1 SACK1F SACK1H SCLY SCN9A SEC14L3 SEC16A SEC16B SEH1L SEMA5B SEPTIN7 SERINC5 SERPINA11 SETD1B SETD2 SFR1 SGCB SH2B3 SLA SLC17A4 SLC19A3 SLC22A12 SLC22A24 SLC22A5 SLC25A25 SLC5A2 SLC5A3 SLC6A17 SLC6A5 SLFNL1 SMARCA4 SMC3 SMNDC1 SMU1 SNTB1 SNURF SORCS2 SOX11 SPAG1 SPOP SPRED2 SRBD1 SRCAP SRFBP1 SRMS SRPK1 SRSF3 SSC5D SSH1 ST8SIA2 STAT5B SUN1 SUPT16H SUZ12 SYT1 SYT15 SYT2 TAS1R3 TCEAL5 TCF7 TCHP TCN1 TCOF1 TDRD10 TECPR2 TENT5C TFAP4 TFE3 TFPI THOP1 TIMM23 TMC6 TMC8 TMED10 TMED4 TMEM121B TMEM132B TMEM132C TMEM35A TMEM37 TMOD2 TNFRSF10D TNNT3 TNR TNRC6A TNS4 TP53 TPPP TRAF3IP2 TRDN TRIM42 TRIO TRPC6 TRPM8 TRRAP TSPO TTC33 TTN TYK2 U2AF1 UBE2D3 UPK2 UROC1 USH2A UTY UVSSA VASP WDFY2 WDR19 WDR37 WDR97 WNT10B WT1 WWC1 WWP1 WWTR1 YY2 ZBTB49 ZBTB7A ZCCHC24 ZCWPW2 ZFAND2B ZFHX4 ZNF217 ZNF234 ZNF280A ZNF37A ZNF394 ZNF425 ZNF479 ZNF500 ZNF626 ZNF740 ZNF792 ZNF813 ZNF98
Column: 43018_2022_370_MOESM3_ESM.xlsx-Table_S11_T-ALL_variants-GeneName
Caption: leukemic cells from 82 patients representing three subtypes of childhood B-ALL (Philadelphia chromosome (Ph)-like34, DUX4-rearranged/ERG-deregulated**1**  Supplementary Tables 1–16

Genes (490): ABCA1 ABCB1 ABI2 ACP5 ACSL1 ACVR2B ACY3 ADAMTS1 ADCYAP1 AHSP AJAP1 AKR1C3 AKT3 ALAS2 ALOX5 ANGPT1 ANGPT2 ANKRD1 ANPEP ANXA1 ANXA5 APBA2 APP APPL1 AREG ARHGAP10 ARHGAP32 ARL4A ARPP21 ATF3 ATF7IP2 ATP11B ATP8B4 ATP9A ATXN1 AZU1 B4GALNT4 BAALC BACE2 BACH2 BAMBI BCAT1 BCL11A BCL11B BEX2 BEX3 BIRC7 BLK BTG3 C1QA C1QB C1QTNF4 CA1 CA8 CABLES1 CALN1 CAMK4 CCDC136 CCDC144A CCL1 CCND2 CCNJL CCR9 CD2 CD200 CD28 CD33 CD34 CD3E CD69 CD70 CD96 CDH2 CDH9 CDKN2C CEBPA CFH CHI3L2 CHRDL1 CLDN5 CLEC11A CLEC12A CLEC17A CLEC7A CNTNAP5 COBLL1 COL4A5 CPA3 CPNE7 CPXM1 CR1 CR2 CRIM1 CSF1 CSF3R CSNK1G3 CST3 CTBP2 CTHRC1 CTSG CTSH CXCL12 CXCL2 CXCL8 CYBB CYP51A1 CYSLTR2 CYTIP CYTL1 DCHS1 DEFA1 DEFA1B DEFA3 DHCR24 DHRS3 DHX32 DNAH14 DNTT DOCK5 DPEP1 DPF3 DPP10 DPP4 DPPA4 DPY19L2 DSG2 DST DTD1 DTX1 DTX3 DUSP16 DYNLT5 EGR1 EIF4E3 ELANE ELAPOR2 EMP1 EPAS1 EPB41L2 ETV5 EVPL FABP5 FAM124B FAM169A FAM24B FAT1 FBLN2 FCER1A FCN1 FGFR1 FLT3 FMN1 FOSB FRMD6 FRY FSTL1 FUOM FXYD2 FZD6 G0S2 GADD45B GAPT GAS2 GATA2 GATA3 GBP5 GFI1 GFRA1 GIMAP4 GIMAP6 GJA1 GLYATL2 GOLGA8M GOLIM4 GPA33 GPD2 GTSF1 GXYLT2 GZMA H1-0 H1-3 H1-5 H2AC16 H2AC25 H2AC8 H2BC14 H2BC18 H2BC26 H2BC9 H3C12 H3C13 H3C7 H3C8 H4C4 H4C6 HBA1 HBA2 HBB HBD HBE1 HBG1 HBG2 HBM HDGFL3 HES1 HES4 HGF HIVEP2 HLA-C HLA-DPA1 HLA-DPB1 HLA-DQB1 HLA-DRA HLA-DRB1 HLA-DRB5 HNRNPLL HOPX HOXA10 HOXA11 HOXA13 HOXA3 HOXA5 HOXA6 HOXA9 HPGD ICOS ID3 IFI27 IFI27L2 IFI30 IFI44L IGF2BP2 IGF2R IGFBP2 IGFBP7 IGLL1 IGLL5 IKZF2 IL18 IL1B IL1RAP IL32 IL33R INPP4B IRAK3 IRF8 IRX3 ITGA1 ITGA9 ITM2A ITPRID2 JCHAIN JUNB KANSL1L KCNK5 KCNQ5 KCTD3 KIT KLHL13 KLRF2 KRT1 KRT72 KRT73 KYNU LAPTM4B LAT LCN2 LEF1 LGR5 LPAR6 LPCAT2 LTF LTK LYZ MAF MAFF MAL MALRD1 MAN1A1 MAP3K20 MAP7 MARCKS MBOAT2 MCAM MCTP2 ME3 MEF2C MEIS1 MEST MFAP4 MICAL2 MKRN3 MME MNDA MPO MPPED2 MS4A3 MS4A4E MS4A6A MSRB3 MYCN MYEF2 MYO18B MYO7B MYT1L NAALADL2 NCAM1 NDFIP2 NDST3 NEBL NECTIN1 NEGR1 NEK10 NFKB1 NOG NOTCH3 NPDC1 NPR3 NR4A1 NR4A2 NRIP1 NT5DC2 NT5E OAT OLIG1 PARD3 PARP8 PBX3 PCDH10 PCDHGB2 PDE3B PDE4B PDGFC PDLIM1 PELI1 PEX5L PGGHG PHGDH PLCB4 PLCH1 PLD4 PLEKHA5 PLIN2 PLK2 PON2 POU4F1 PPM1H PRDX2 PRELID2 PRKCA PRKD3 PROM1 PRSS21 PRTN3 PTPN14 PTPRD PTPRG PTPRK PTPRS PXDN PYHIN1 QKI RAB27B RAB32 RAB34 RAMP1 RAPGEF5 RASD1 RCBTB2 RGPD1 RGPD2 RGS1 RGS18 RGS2 RGS9 RHEX RHOB RHOBTB3 RHOU RIMKLB RIPK2 RNASE2 RORA RPL36A-HNRNPH2 RPS10-NUDT3 RRAS2 RUBCNL S100A12 S100A8 S100A9 S1PR1 SAMD11 SCGB3A1 SCN2A SCN3A SCN7A SCN9A SCUBE1 SDK2 SEPTIN11 SERPINA1 SERPINB6 SERPING1 SETD7 SH3BP4 SH3BP5 SH3D19 SHD SIGLEC6 SIK1 SKAP2 SKIDA1 SLAIN1 SLC18A2 SLC38A1 SLC40A1 SLC44A5 SLC4A1 SLC4A4 SLFN5 SLIT1 SMAD1 SMAD5 SOCS2 SPART SPINK2 SPRY2 SRGN ST18 ST3GAL6 ST8SIA6 STAP1 STAT4 STON2 SUCNR1 SYCP2 SYCP2L SYTL2 TAMALIN TASP1 TCEAL9 TCF4 TCF7 TENT5A TES TET2 TFEC TFPI TIE1 TLE4 TLX3 TNF TNFAIP2 TNFSF10 TNFSF13B TNIK TNS3 TOMM6 TP73 TPSAB1 TRIB2 TRIO TRPS1 TUBB6 UBE2E2 UBE2E3 UMODL1 VCAN VPREB1 WASF1 WDFY3 XG YBX3 YES1 ZBTB10 ZBTB16 ZDHHC2 ZNF135 ZNF154 ZNF385D ZNF521 ZNF595 ZNF608 ZNF667 ZNF704 ZNF711 ZNF772 ZNF793 ZNF841 ZSCAN9
Column: 43018_2022_370_MOESM3_ESM.xlsx-Table_S12_Variable_genes_T-ALL-Gene_Name
Caption: leukemic cells from 82 patients representing three subtypes of childhood B-ALL (Philadelphia chromosome (Ph)-like34, DUX4-rearranged/ERG-deregulated**1**  Supplementary Tables 1–16

Genes (1049): AARD ABAT ABCB6 ABCE1 ABHD8 ABI3 ABLIM1 ACKR3 ACSL6 ADAM11 ADAM33 ADAMTS1 ADAMTS10 ADAMTS17 ADAMTS19 ADAP1 ADCY1 ADCY6 ADCYAP1 ADD3 ADGRD1 ADGRE2 ADM ADORA1 ADORA2B ADRB1 AEBP1 AFF1 AFF2 AFF3 AGBL2 AGPAT3 AGTRAP AHRR AIFM2 AKAP12 ALDOC ALKAL2 ALOXE3 ALPK1 AMPD3 AMY2B ANGPTL2 ANKDD1A ANKRD22 ANO9 ANTKMT ANTXR1 ANTXR2 ANXA1 ANXA2 APBA2 APLN APOBEC3D APOL1 ARFGEF3 ARFIP1 ARHGAP29 ARHGAP31 ARHGAP39 ARHGEF10 ARHGEF2 ARHGEF25 ARHGEF6 ARID5A ARID5B ARL4C ARMC5 ARPP21 ASB9 ASIC1 ASNS ASPHD1 ASPNAT ASS1 ATF5 ATP10A ATP10D ATP8B4 ATP9A ATXN1 B3GNT4 B4GALNT4 BACE1 BACE2 BAG2 BAG3 BAIAP2 BBC3 BEND6 BHLHE23 BHLHE40 BIN1 BLK BMF BMP8A BMP8B BNIP3 BNIP3L BOK BRSK1 BST2 BTG1 BTNL9 C14orf132 C16orf54 C1QTNF1 C1QTNF9B C1orf226 C3AR1 C4orf36 C5AR1 C9 CACNA1H CACNA1I CACNB4 CADM4 CAMK1D CAMK2D CAMKV CAMSAP2 CAPG CARD9 CARMIL1 CARMIL3 CASP10 CBFA2T3 CCDC15 CCDC3 CCDC40 CCDC69 CCDC74B CCDC78 CCKBR CCND2 CCR2 CCR4 CCR5 CCR8 CCR9 CD1A CD1B CD1C CD1D CD1E CD2 CD226 CD27 CD28 CD34 CD38 CD40LG CD48 CD52 CD53 CD55 CD58 CD79A CD84 CD8B CD9 CDC25B CDC42BPA CDK5RAP3 CDKL1 CDKN1C CEACAM19 CEBPD CEBPE CELSR3 CEP112 CEP126 CEP170B CEP70 CERCAM CFAP70 CHPF CHRDL1 CHRNA3 CHRNA6 CHRNA9 CHST3 CKB CLASP1 CLDN23 CLEC18A CLEC18B CLIP2 CLIP3 CLMB CLMN CLU CNN2 CNR2 CNTF COBL COL27A1 COL4A3 COL4A4 COQ2 CORO1B COTL1 CPNE7 CR2 CRACR2B CRAT CRIM1 CRPPA CRYBG3 CST3 CST7 CTBP2 CTHRC1 CTSV CTSW CTTN CUEDC1 CX3CR1 CXCL3 CXCR6 CYP1B1 CYP26B1 CYP2D6 CYP2U1 CYP46A1 CYP4V2 DAAM2 DAB1 DAB2 DAB2IP DAGLA DAPK1 DBNDD1 DCTD DDAH2 DDB2 DDR1 DDT DDX60 DENND1B DENND2D DERL3 DGKG DHRS3 DLG2 DLG3 DLX3 DMD DMPK DNAJC12 DNMT3B DNTT DOCK3 DOCK5 DPEP2 DPF3 DPP10 DSP DST DUSP10 DUSP15 DUSP2 DUSP4 DYNC1I1 DYNC2H1 DZIP1L EAF2 EBF2 EBF3 EBP EDA2R EDARADD EFEMP2 EFHC2 EFNA1 EFNA3 EGFL7 EGLN3 EGR1 EGR3 EHD2 EIF2S3B ELF4 ELMOD1 ELOVL2 ELOVL4 EMP3 ENDOD1 EOMES EPAS1 EPB41L1 EPB41L4A EPB41L4B EPHA3 EPHB1 EPHB2 EPHB6 EPN2 ERN1 ESPNL ESRP1 ESYT1 ETS2 ETV5 EVI2B F2RL2 FA2H FAAH FAAH2 FABP6 FADS2 FADS3 FAIM FAM117A FAM149A FAM174B FAM53B FAM78A FAM81A FAM8A1 FANCL FAT1 FBLN2 FCGBP FCGRT FCMR FDFT1 FGD5 FGF13 FGFR3 FGFR4 FHDC1 FHIP1A FIBCD1 FITM2 FJX1 FLI1 FLT1 FOXD4L1 FOXO1 FRMD4A FRMD4B FSCN1 FXYD2 FXYD6 FYB1 FZD7 GAB3 GALNT14 GALNT18 GALNT2 GALNT3 GALNT7 GALNT9 GAS2 GASK1A GATA3 GATB GATM GBP5 GCNT4 GFPT2 GFRA1 GFRA3 GIMAP1 GIMAP2 GIMAP4 GIMAP5 GIMAP6 GIMAP7 GJB2 GLB1L2 GLIPR2 GLRB GMPR GNAO1 GNAZ GNB3 GNG2 GNG4 GNGT2 GPA33 GPD2 GPM6B GPR101 GPR146 GPR157 GPR161 GPR162 GPR176 GPR18 GPR35 GPR55 GPR84 GPRASP1 GRAMD1B GSC GSDME GSN GUCY1A1 GZMA GZMK GZMM H1-3 H1-4 H1-5 H2AC25 H2AC6 H2BC11 H2BC12 H3C2 H3C4 HACD1 HADH HAGHL HBEGF HBP1 HCK HCN2 HDAC5 HDAC9 HEMGN HERC6 HES4 HEY1 HHEX HHIP HIVEP2 HKDC1 HLA-B HLA-DOA HLA-DQB1 HLA-E HLA-F HMGCS1 HOXA11 HPGD HPGDS HPSE HR HRK HS6ST1 HSD11B2 HSD3B7 HSH2D HTATSF1 HTR2B ICAM4 ICOS ID2 ID3 IFI16 IFI27L2 IFI35 IFIH1 IFTAP IGFLR1 IGLL1 IGSF9 IL12RB1 IL15 IL15RA IL16 IL17RA IL23A IL26 IL2RG ILDR2 INSIG1 INSL3 IQGAP2 IRF8 IRS1 ITGA5 ITGAL ITGB3 ITGB7 ITM2B IZUMO1 JADE1 JAK3 JAKMIP2 JCAD JDP2 JPH1 JUP KANK3 KANK4 KAZN KCNA3 KCNIP3 KCNK1 KCNK17 KCNQ3 KCNQ4 KCNS3 KIF5A KIF5C KIR3DL2 KIRREL1 KIT KLF10 KLF15 KLF2 KLF7 KLHL22 KLHL24 KLHL6 KLK14 KRT1 KRT18 KRT2 KRT72 KRT73 LAMB1 LAMP3 LCP2 LCT LDLRAD4 LEF1 LGALS3BP LGALS4 LGMN LHFPL6 LIMS2 LITAF LMO2 LONRF2 LONRF3 LPAR6 LRBA LRIG1 LRRC1 LRRC18 LRRC3 LRRC43 LRRIQ1 LSAMP LSM6 LSP1 LST1 LY9 LYL1 LYPD3 LZTS3 MACF1 MACROH2A2 MAFK MAL MARS2 MAT1A MATK MATN2 MCOLN2 MCTP1 MDFI MECOM MERTK MFAP3L MFAP4 MGAT5B MGLL MINAR1 MINDY1 MLC1 MLXIP MMAA MME MMP15 MND1 MNS1 MOCS1 MPIG6B MPP3 MRPL1 MSH4 MSN MT1F MT2A MT3 MTMR8 MX1 MXRA7 MYCN MYH9 MYL4 MYLIP MYLK MYO15B MYO1F MYO1G MYOM2 MYRF NAA15 NAF1 NATD1 NCKAP1L NCS1 NDFIP2 NDRG1 NDUFA10 NEBL NECTIN1 NECTIN2 NEIL1 NEIL2 NEIL3 NEK1 NELL2 NEUROG2 NEXN NFATC4 NFE2 NFIC NFIX NHSL1 NHSL3 NIBAN1 NIBAN3 NINJ2 NIPAL1 NIPSNAP3B NKD2 NKG7 NKX2-2 NKX3-1 NLRP1 NMT2 NMU NOCT NOG NOS1AP NOTCH3 NPAS4 NPHS1 NPW NSG1 NTN1 NTRK1 NUDT13 NXF3 NXN OAS3 ODAD1 OPRL1 OSBPL5 OTUD4 P2RY10 P3H3 P4HA1 PACSIN1 PAG1 PAK6 PAQR7 PARM1 PBXIP1 PCBP4 PCDH19 PCDH9 PDCD1 PDE5A PDE9A PDGFC PDGFRL PDZD4 PERP PEX5L PFKFB4 PGGHG PI16 PIERCE1 PIGZ PIK3AP1 PIK3IP1 PIK3R5 PIM1 PITPNM2 PJVK PLAC8 PLAU PLEKHG3 PLEKHH1 PLK4 PLTP PLXDC1 PLXND1 PMEPA1 PMP22 PNMA8B POLR1B POU2AF1 POU2F2 POU3F2 PPA2 PPFIA4 PPFIBP2 PPID PPL PPM1H PPP1R16B PPP1R18 PPP2R2C PPP4R4 PRAG1 PRAM1 PRDM1 PRDM16 PRDM5 PRDM8 PREX2 PRKAR2B PRKCA PRKCH PRKCQ PROK2 PROSER2 PRSS23 PRTFDC1 PSMB8 PSMB9 PTCRA PTGDR2 PTK2B PTMS PTP4A3 PTPN14 PTPN3 PTPRF PTPRS PUDP PXK PXN QRFPR RAB33A RAB37 RAB3GAP1 RAB3IL1 RAC2 RAG1 RAG2 RAI14 RAP1B RAP1GAP RAP1GAP2 RAPGEF4 RAPGEF5 RASA3 RASGRP1 RASIP1 RASL10A RASL10B RASSF2 RASSF4 RB1 RBM11 RBPMS RCAN3 RCBTB2 RCC1L RCN3 REG4 RETN RFLNA RFLNB RGCC RGL4 RGPD1 RGPD2 RGPD8 RGS16 RGS17 RGS18 RGS3 RHOU RIMBP3 RIMBP3C RIMS4 RIN3 RIPK4 RIPOR2 RND2 RND3 RNF122 RNF125 RNF168 RNF182 RNF207 RNF208 RNF215 RORA RORB RORC RPH3AL RPL22L1 RRAS RSPH1 RTN1 RTN2 RTN4RL1 RUBCNL RUNX3 S100A9 S1PR1 SACK1G SAMSN1 SAT2 SAXO2 SBK1 SCARA3 SCD SCLY SCNN1A SDC3 SDC4 SDK2 SEC14L2 SELENON SELL SEMA3F SEMA3G SEMA4D SERINC2 SERPINF1 SERPINI1 SETD7 SFN SGK1 SH2D5 SH3BP5 SH3GL2 SH3GL3 SH3RF1 SH3RF3 SH3TC1 SHANK1 SHISA2 SHTN1 SIGIRR SIGLEC6 SIRPB1 SIRPG SIVA1 SIX2 SIX3 SLA2 SLAMF6 SLC12A6 SLC16A3 SLC17A9 SLC18A2 SLC1A3 SLC1A4 SLC22A17 SLC22A31 SLC29A2 SLC2A3 SLC2A9 SLC35F3 SLC37A2 SLC43A2 SLC4A4 SLC6A8 SLC7A11 SLC7A7 SLCO3A1 SLFN5 SLIT1 SMAD6 SMAD7 SMAD9 SMARCA2 SMIM24 SMKR1 SMPD1 SNAP25 SNX20 SNX7 SNX9 SOCS1 SOCS3 SOCS6 SORBS2 SOX11 SOX13 SOX15 SPACA9 SPAG16 SPATA20 SPEF2 SPOCD1 SPON2 SPRED2 SPRY4 SPTLC3 SRCIN1 SRGAP1 ST3GAL1 ST3GAL6 ST8SIA4 STAC STAC2 STAM STAT4 STAT5A STING1 STK32B STMN3 STPG1 STT3B STX1B STXBP6 SULT1B1 SV2C SVOPL SWI5 SYCE2 SYK SYNDIG1 SYNGR3 SYNGR4 SYT7 TBC1D10A TBC1D8 TBC1D9 TBX1 TBX21 TBXAS1 TC2N TCP11L2 TDRD9 TEKTIP1 TENT5A TENT5C TERT TESPA1 TET2 TFAP2A TFR2 TGFA THBS1 THG1L TIGD4 TIMP2 TJP3 TKTL1 TLE4 TLR3 TLR5 TM7SF2 TMEM117 TMEM131L TMEM144 TMEM145 TMEM150C TMEM154 TMEM163 TMEM187 TMEM229B TMEM51 TMEM54 TMIGD2 TMSB10 TMSB15A TMT1A TNFAIP2 TNFAIP8 TNFRSF10D TNFRSF14 TNFRSF21 TNFRSF25 TNFRSF8 TNFSF10 TNFSF8 TNFSF9 TNIK TNS4 TOM1L1 TP53INP1 TPH1 TPM4 TRANK1 TRAPPC6A TRARG1 TRAT1 TRIB1 TRIB2 TRPM2 TRPV2 TSHR TSPAN1 TSPAN14 TSPAN17 TSPAN2 TSPOAP1 TTC16 TTC28 TTC9 TTLL1 TTYH2 TUBA1A TUBB3 TWIST1 UBA7 UBE2Q2 UCP2 UGDH UNC93B1 USP38 USP43 USP7 USP9Y UTY VAV3 VCL VDR VIM VIPR1 VRK2 VWA5B2 WDR35 WHRN WIPI1 WNK2 WNT3 WWC1 WWC2 WWC3 XPNPEP2 XYLT1 YPEL3 ZAP70 ZBTB16 ZBTB7B ZDHHC11 ZDHHC11B ZDHHC15 ZFHX3 ZFP92 ZFPM2 ZMAT5 ZNF141 ZNF165 ZNF45 ZNF503 ZNF585A ZNF618 ZNF704 ZNF768 ZNF853
Column: 43018_2022_370_MOESM3_ESM.xlsx-Table_S16_DEG_TET2KO_vs_WT-Gene_Name
Caption: leukemic cells from 82 patients representing three subtypes of childhood B-ALL (Philadelphia chromosome (Ph)-like34, DUX4-rearranged/ERG-deregulated**1**  Supplementary Tables 1–16

Paper: PMC9236905
